Paper: PMC11345339
Gene lists read by software from the paper's tables and supplementary files (Rummagene). Names were converted to human gene symbols, whatever the organism studied; row order is not kept.

Column: main.nxml-Table_1-Up_regulated
Genes (10): ACTA1, MYH7, VDAC1, MYL3, SLC25A4, TTN, COX6A2, MDH2, SMYD1, ATP5F1B

Column: main.nxml-Table_1-Downregulated
Genes (10): ACTB, B2M, CAV1, CAT, PPARG, MYH9, ENO1, APOE, COL1A2, ITGB1
